Source: Rummagene, which extracts columns of genes from supplementary tables. Genes are given as human symbols even where the study used another organism, and not in the table's order.

Genes (20): AKT1, APC, ATM, BRAF, BRCA1, BRCA2, CHEK2, CTNNB1, KRAS, MAP2K1, MLH1, MSH2, MSH6, PALB2, PIK3CA, PIK3R1, PMS2, POLD1, PTEN, TSC1
Column: v1.xml-TABLE_2-Unnamed_0

Paper: PMC6528668
